Paper: PMC10781743
Source: Rummagene, which extracts columns of genes from supplementary tables. Genes are given as human symbols even where the study used another organism, and not in the table's order.

Column: 41416_2023_Article_2474.nxml--Gene; 41416_2023_2474_MOESM1_ESM.docx-6-Gene_symbol; 41416_2023_2474_MOESM1_ESM.docx-7-Gene
Caption: presented significantly increased PFS in the high-expressed group compared to low low-expressed group (Table **4**)  Comparison of survival according to the expression of protein marker candidatesNGFMMP-2NRG1VEGFBMMP-10CTNNA1TNFRSF1BIGF2JUPLTA
Genes (10): CTNNA1 IGF2 JUP LTA MMP10 MMP2 NGF NRG1 TNFRSF1B VEGFB
